Paper: PMC9901794
Gene lists read by software from the paper's tables and supplementary files (Rummagene). Names were converted to human gene symbols, whatever the organism studied; row order is not kept.

Column: pone.0281181.s001.xlsx-Table_C-Table_C_Clustering_of_reads_using_CD-HIT-EST_followed_by_mapping_to_the_MFS1_promoter_region_Similar_blast_hits_were_grouped_into_K-means_based_clusters
Caption: (TUB1), SDH1-4 genes including ZtSDHC3, as well as cytochrome b (CYTB) (Table B in **S1 File**)  Supplementary Tables A-E.Table A: Samples and sample mixtures included in the microfluidics assay. Table B: Designed amplicons targeting neutral markers, fungicide resistance and effector genes. Loci check: coverage based assessment of amplification success (see Methods). If an originally targeted locus was not recovered in the species-wide SNP call set used for the amplicon design, a nearby SNP was chosen (see last columns for newly selected loci). Table C: Clustering of reads using CD-HIT-EST followed by mapping to the MFS1 promoter region. Similar blast hits were grouped into K-means based clusters. Table D: Dominant genotype recovered for wheat leaf samples at fungicide resistance loci. The reference allele refers to the allele known from the reference genome isolate IPO323. Sample genotypes are given as 1 and 0 for reference and alternative allele, respectively. Table E: Dominant genotype recovered for wheat field samples across fungicide resistance loci. The reference allele refers to the allele known from the reference genome isolate IPO323.(XLSX)  Click here for additional data file
Genes (6): BAG6, CLIC1, MSH5, PRB3, GPANK1, C6orf47
